Source: Rummagene, which extracts columns of genes from supplementary tables. Genes are given as human symbols even where the study used another organism, and not in the table's order.

Genes (8): CCDC78, HTR5A, C16orf89, NCLN, PRRG2, LZTS1, SLC8A1, RHBDL2
Column: CTM2-12-e1063-s002.docx-1-Table_S2_Primer_sequences_for_ABO_RHAG_and_off-targets_gene_amplification_and_sequencing
Caption: with the lowest number of predicted off‐targets. The gRNA sequences are depicted in Table **S1**  Supplement Material  Click here for additional data file

Genes (7): SALL2, SOX17, NANOG, SOX2, DNMT3B, TBXT, KLF4
Column: CTM2-12-e1063-s002.docx-2-Table_S3_Primer_sequences_for_qRT-PCR
Caption: with the lowest number of predicted off‐targets. The gRNA sequences are depicted in Table **S1**  Supplement Material  Click here for additional data file

Paper: PMC9593258
